Gene lists read by software from the paper's tables and supplementary files (Rummagene). Names were converted to human gene symbols, whatever the organism studied; row order is not kept.

Genes (112): ACP2, ACVR1B, AIP, ALG8, ALG9, AP2A2, ARCN1, ARFGAP2, ARFIP2, ARHGAP1, ARHGEF17, ATG13, B3GAT3, BAD, BET1L, BRMS1, BUD13, C11orf24, CARS1, CENATAC, CFL1, CHID1, CLPB, COPB1, CORO1B, COX8A, CPSF7, DCUN1D5, DDB1, DEAF1, DLGAP2, DPAGT1, DPF2, DRAP1, EI24, EIF1AD, EIF4G1, EIF4G2, EXT2, FAM89B, FGFR2, FIBP, FOXRED1, GORASP2, HINFP, HMBS, HYOU1, ILK, INTS4, INTS9, KAT5, KBTBD4, MEN1, MTCH2, MTMR2, NAA40, NAP1L4, NAT10, NDUFV1, NFRKB, NUMA1, NUP98, OLIG1, PATL1, PHF23, POLR2G, PPP1CA, PPP6R3, PRPF19, PSMA1, PSMC3, PSMD13, PSMD2, RAB1B, RALY, RBM4, RCE1, REEP4, RELA, RNF214, RNH1, RPS6KB2, RPUSD4, RRP8, SCYL1, SDHAF2, SEC61A1, SF1, SF3B2, SIRAL1, SLC39A13, SLC3A2, SNX19, SPTY2D1, SSRP1, STIP1, STT3A, STX5, TAF10, TCP11L1, TMEM109, TMEM138, TOLLIP, TRMT112, TTC9C, UBXN1, VPS26B, YIF1A, ZDHHC5, ZFPL1, ZNF408, ZNRD2
Column: Table_1.xls-rhabd_mods-Module_7
Caption: multiple RMS gene expression datasets and 50 consensus gene expression modules were generated ( **Supplementary Table S1**)  The 50 consensus modules. xlsx  Click here for additional data file

Genes (92): AAMP, ABCF2, ACTB, AIMP2, ALG3, APEX2, BCL7B, BSG, CCT7, CDC123, CFL1, CLPB, COPS6, COX8A, CSTF2, CYC1, DCTPP1, DCUN1D5, DDB1, DGUOK, DHX30, DIABLO, DPF2, DPP3, EFTUD2, EI24, EIF3I, EIF4G1, FAM168B, GORASP2, GPS1, HNRNPAB, HSD17B10, IMMT, JAGN1, KATNB1, LSM4, MAF1, MAGEF1, MCRS1, MLF2, MPDU1, MRTO4, MTCH2, NCBP2, NKIRAS2, NME1, ODC1, PCBP1, PEMT, POLR2E, POLR2F, POLR2H, POP7, PPM1G, PPP1CA, PPP2R1A, PPP4C, PRPF19, PSMA7, PSMB6, PSMC3, PSMC4, PSMD11, PSMD2, PSMD3, PSME3, PUF60, RAB1B, RALY, RPUSD3, SDHAF2, SF3B3, SLC35A4, SNN, SNRPB, SNRPC, SRM, SSRP1, STARD7, STIP1, STOML2, TAF10, TEX261, TMEM109, TOMM22, TRIM28, TRMT112, TUFM, USP39, WFDC2, YKT6
Column: Table_1.xls-rhabd_mods-Module_8
Caption: multiple RMS gene expression datasets and 50 consensus gene expression modules were generated ( **Supplementary Table S1**)  The 50 consensus modules. xlsx  Click here for additional data file

Genes (55): AFTPH, AGFG1, AKAP10, APPBP2, ARL1, ARL8B, ASNSD1, ATP6AP2, BIRC2, BTBD1, C1GALT1C1, CAB39, CAPN7, CCDC126, CERT1, CHM, CUL4B, CUL5, DBT, DUSP11, FBXO3, GCC2, GNPDA2, GOLGA5, HBP1, HEATR5A, ITFG1, LAMP2, LMBRD1, LYSMD3, MAPK14, MBTPS2, NKX6-2, NSF, OR3A3, PIGK, PLEKHA3, PRKACB, PSEN1, RAB18, RAB1A, RAB21, SCFD1, SEC22B, SEL1L, SLC30A5, SMAD2, SNX6, STYX, TM2D1, TMEM59, UEVLD, UNC50, USP25, VAMP3
Column: Table_1.xls-rhabd_mods-Module_9
Caption: multiple RMS gene expression datasets and 50 consensus gene expression modules were generated ( **Supplementary Table S1**)  The 50 consensus modules. xlsx  Click here for additional data file

Genes (50): ADD1, AKAP13, ANGPTL2, ANXA5, ANXA7, ATL3, ATP6AP2, B3GNT2, CALCOCO2, CCPG1, CMTM6, COQ10B, CTBS, CTSO, CXorf38, DAZAP2, DNAJC13, ERLEC1, GLG1, GNAQ, GNPTAB, GOLM2, GPR107, HEG1, HEXA, HEXB, IFNAR1, IFNGR1, IL6ST, IRF2, ITGAV, JAK1, MBD2, MBNL1, MFSD1, PSAP, RAB14, RAP1A, REEP3, SEC31A, SERINC3, SPARC, STX12, TGOLN2, TINF2, TMEM59, TXNDC11, UBE2A, UEVLD, UVRAG
Column: Table_1.xls-rhabd_mods-Module_10
Caption: multiple RMS gene expression datasets and 50 consensus gene expression modules were generated ( **Supplementary Table S1**)  The 50 consensus modules. xlsx  Click here for additional data file

Genes (45): ABCF2, ABHD11, AP4M1, BAZ1B, BCL7B, BUD23, CCM2, CCT6A, CCT7, CDK5, CHCHD3, COPS6, CPSF4, CYREN, DGUOK, EIF2AK1, EIF3B, EIF4H, GNB2, GPR39, INTS15, MCM7, MEPCE, NUDCD3, NUDT1, ODC1, OLIG1, POP7, PPIA, PSMC2, RFC2, RNF216, SND1, SRI, SSBP1, SUMF2, TAF6, TBL2, TNPO3, TSC22D4, USP39, VKORC1L1, YKT6, ZC3HC1, ZKSCAN5
Column: Table_1.xls-rhabd_mods-Module_11
Caption: multiple RMS gene expression datasets and 50 consensus gene expression modules were generated ( **Supplementary Table S1**)  The 50 consensus modules. xlsx  Click here for additional data file

Genes (37): ACTA1, ACTC1, ACTN2, AK1, APOBEC2, ARPP21, ASB5, CACNA1S, CACNG1, CARNS1, CASQ2, CAV3, CKM, CKMT2, HJV, HRC, HSPB3, IL17B, LDB3, MEF2C, MYH3, MYH8, MYOM3, MYOZ2, MYPN, PRKAG3, SMPX, SMYD1, SYNPO2L, TMEM38A, TMOD1, TNNT3, TPM2, TRIM54, TRIM63, TTN, UNC45B
Column: Table_1.xls-rhabd_mods-Module_12
Caption: multiple RMS gene expression datasets and 50 consensus gene expression modules were generated ( **Supplementary Table S1**)  The 50 consensus modules. xlsx  Click here for additional data file

Genes (34): ADPRHL1, AMPD1, ANKRD1, ATP1B4, CACNA1S, CAMK2A, CASQ2, CLSPN, HJV, HRC, HSPB3, IL17B, KLHL31, LRRC39, MYBPC1, MYH3, MYH8, MYL1, MYL11, MYOM1, MYOM2, MYOM3, MYOT, MYOZ1, SYPL2, TMEM182, TNNC1, TNNC2, TNNI2, TRIM54, TRIM63, TXLNB, WDR76, XIRP1
Column: Table_1.xls-rhabd_mods-Module_13
Caption: multiple RMS gene expression datasets and 50 consensus gene expression modules were generated ( **Supplementary Table S1**)  The 50 consensus modules. xlsx  Click here for additional data file

Genes (33): ABHD13, ALG5, ANKRD10, ARGLU1, ARHGEF7, CDADC1, CDC16, COG3, CUL4A, DCUN1D2, DIS3, ESD, GTF2F2, IPO5, KBTBD6, MED4, MRPS31, MTRF1, NAA16, OBI1, PCID2, PDS5B, PIBF1, RBM26, SAP18, SUGT1, TDRD3, TGDS, TPP2, TUBGCP3, USPL1, VPS36, WBP4
Column: Table_1.xls-rhabd_mods-Module_14
Caption: multiple RMS gene expression datasets and 50 consensus gene expression modules were generated ( **Supplementary Table S1**)  The 50 consensus modules. xlsx  Click here for additional data file

Genes (32): A2M, ANGPT2, APLNR, BCL6B, CCDC102B, CD34, CD93, CDH5, DIPK2B, DLL4, EMCN, ENG, ENPEP, ERG, ESAM, FLT1, GUCY1B1, ICAM2, IGFBP7, ITGA1, KDR, MMRN2, MYCT1, PCDH12, PDGFRB, PECAM1, PLVAP, RGS5, ROBO4, TIE1, TM4SF18, VWF
Column: Table_1.xls-rhabd_mods-Module_15
Caption: multiple RMS gene expression datasets and 50 consensus gene expression modules were generated ( **Supplementary Table S1**)  The 50 consensus modules. xlsx  Click here for additional data file

Genes (31): ABL1, ALDH18A1, AP2M1, ARF1, BTBD2, CLPTM1, DCTD, DDOST, ERI3, GANAB, GORASP2, KDELR2, LMAN2, LRRC41, MAGED1, MAGED2, NRBP1, PPP1CA, PSMD2, PSMD3, RAB1B, RHOA, SDHAF2, SEC61A1, TEX261, TM9SF1, TMEM109, TOX4, UBE2R2, YIF1A, YIPF3
Column: Table_1.xls-rhabd_mods-Module_16
Caption: multiple RMS gene expression datasets and 50 consensus gene expression modules were generated ( **Supplementary Table S1**)  The 50 consensus modules. xlsx  Click here for additional data file

Genes (31): HNRNPH1, PPWD1, SREK1, TCERG1, ZFP30, ZNF136, ZNF146, ZNF155, ZNF160, ZNF175, ZNF180, ZNF224, ZNF226, ZNF227, ZNF234, ZNF419, ZNF431, ZNF45, ZNF470, ZNF529, ZNF558, ZNF562, ZNF569, ZNF570, ZNF571, ZNF607, ZNF615, ZNF667, ZNF776, ZNF8, ZNF875
Column: Table_1.xls-rhabd_mods-Module_17
Caption: multiple RMS gene expression datasets and 50 consensus gene expression modules were generated ( **Supplementary Table S1**)  The 50 consensus modules. xlsx  Click here for additional data file

Genes (30): ADAMTS10, ANGPT1, C10orf71, C1RL, CACNA1C, CDH15, CHRNB1, CHRND, CHRNG, CLSTN3, COLEC12, EGFR, ELK3, ENO3, FITM1, FNDC5, HES6, MAML2, MYO18B, MYOG, PITPNC1, PSEN2, RASSF4, RGS10, RRBP1, SEC16B, SHD, STAC3, TNNT2, TRPS1
Column: Table_1.xls-rhabd_mods-Module_18
Caption: multiple RMS gene expression datasets and 50 consensus gene expression modules were generated ( **Supplementary Table S1**)  The 50 consensus modules. xlsx  Click here for additional data file

Genes (27): ABHD12, ADRM1, AP1M1, B4GALT5, DDOST, DNTTIP1, DYNLRB1, EIF6, ELMO2, GORASP2, HM13, MAVS, MLF2, NDRG3, NFS1, OLIG1, PES1, PIGU, PTPRA, RALY, RPN2, SLC35H1, TM9SF4, TOMM34, TRPC4AP, YKT6, YTHDF1
Column: Table_1.xls-rhabd_mods-Module_19
Caption: multiple RMS gene expression datasets and 50 consensus gene expression modules were generated ( **Supplementary Table S1**)  The 50 consensus modules. xlsx  Click here for additional data file

Genes (26): ADIPOR2, ALG10, CCDC59, CCNT1, DENR, DERA, DIABLO, EIF2B1, ERGIC2, GPN3, LARP4, MAPKAPK5, METAP2, MRPL42, MRPL51, MRPS35, NDUFA9, NUP37, POLR3B, POP5, PPHLN1, PPP1CC, PRKAB1, UBE2N, YARS2, ZCRB1
Column: Table_1.xls-rhabd_mods-Module_20
Caption: multiple RMS gene expression datasets and 50 consensus gene expression modules were generated ( **Supplementary Table S1**)  The 50 consensus modules. xlsx  Click here for additional data file

Genes (25): ANAPC11, C1QBP, CANT1, CHMP6, DRG2, EFTUD2, EIF4A3, ERAL1, FN3KRP, FXR2, GPS1, MRPS7, NKIRAS2, POLDIP2, PRPF8, PSMB6, PSMD11, PSMD3, SAP30BP, SENP3, TACO1, TMEM11, TRAPPC1, TUBG1, TUFM
Column: Table_1.xls-rhabd_mods-Module_21
Caption: multiple RMS gene expression datasets and 50 consensus gene expression modules were generated ( **Supplementary Table S1**)  The 50 consensus modules. xlsx  Click here for additional data file

Genes (24): ACP2, ALG1, AMFR, ARAF, ATP6AP1, ATP6V0D1, ATP6V0E1, BCAP31, CAPZB, CD81, CDIPT, CTSA, CYB5R3, GDE1, GRB2, GRN, ILK, LAMP1, PSAP, TINF2, TPP1, TXNDC11, WDR1, ZDHHC7
Column: Table_1.xls-rhabd_mods-Module_22
Caption: multiple RMS gene expression datasets and 50 consensus gene expression modules were generated ( **Supplementary Table S1**)  The 50 consensus modules. xlsx  Click here for additional data file

Genes (21): ABI1, ACAP2, ATL3, CCDC6, EVI5, FCHO2, FHIP2A, GOLM2, GOLPH3, GPR107, KCTD20, MIER1, PLEKHA3, PRKAA1, SAMD8, SAR1A, SMAD1, STAM2, STX12, UEVLD, VPS4B
Column: Table_1.xls-rhabd_mods-Module_23
Caption: multiple RMS gene expression datasets and 50 consensus gene expression modules were generated ( **Supplementary Table S1**)  The 50 consensus modules. xlsx  Click here for additional data file

Genes (17): AP3S1, ARF4, ATL3, CCDC126, EVI5, FERMT2, GOLGA5, GOLPH3, PAX1, PLEKHA3, PRRC1, SCFD1, SEC31A, SEL1L, SLC30A5, SLC39A9, TXNDC15
Column: Table_1.xls-rhabd_mods-Module_24
Caption: multiple RMS gene expression datasets and 50 consensus gene expression modules were generated ( **Supplementary Table S1**)  The 50 consensus modules. xlsx  Click here for additional data file

Genes (16): AKAP11, ARFGAP3, CALU, EIF2AK3, EVI5, FERMT2, FIBCD1, GOLGA5, MTMR2, MYNN, PITPNB, PRRC1, RAB22A, SEC24A, SLC30A5, TM9SF2
Column: Table_1.xls-rhabd_mods-Module_25
Caption: multiple RMS gene expression datasets and 50 consensus gene expression modules were generated ( **Supplementary Table S1**)  The 50 consensus modules. xlsx  Click here for additional data file

Genes (17): BCAP29, BPGM, CCDC126, COG5, DLD, HBP1, HERPUD2, HIBADH, MKRN1, PNPLA8, RAB1A, RAC1, SGCE, SNX13, SYPL1, TMEM106B, WASL
Column: Table_1.xls-rhabd_mods-Module_26
Caption: multiple RMS gene expression datasets and 50 consensus gene expression modules were generated ( **Supplementary Table S1**)  The 50 consensus modules. xlsx  Click here for additional data file

Genes (16): ADRM1, AP1M1, APEX2, ASB6, CDK16, HCFC1, MLF2, NACC1, PES1, RAB1B, RBM42, SF3A1, SMARCB1, SRM, TRIM28, UBA1
Column: Table_1.xls-rhabd_mods-Module_27
Caption: multiple RMS gene expression datasets and 50 consensus gene expression modules were generated ( **Supplementary Table S1**)  The 50 consensus modules. xlsx  Click here for additional data file

Genes (16): ANKRD27, DPY19L3, GPATCH1, LSM14A, UBA2, ZFP82, ZNF146, ZNF180, ZNF260, ZNF317, ZNF426, ZNF45, ZNF507, ZNF529, ZNF562, ZNF585B
Column: Table_1.xls-rhabd_mods-Module_28
Caption: multiple RMS gene expression datasets and 50 consensus gene expression modules were generated ( **Supplementary Table S1**)  The 50 consensus modules. xlsx  Click here for additional data file

Genes (15): ABCB6, ACTR1B, AUP1, COPS7B, DGUOK, EIF2B4, GTF3C2, HTRA2, IMP4, PCGF1, RNF25, SMARCAL1, SMYD5, STAMBP, TTC31
Column: Table_1.xls-rhabd_mods-Module_29
Caption: multiple RMS gene expression datasets and 50 consensus gene expression modules were generated ( **Supplementary Table S1**)  The 50 consensus modules. xlsx  Click here for additional data file

Genes (14): ACTR10, AP4S1, ATG14, COQ6, EAPP, GMPR2, KLHDC2, PPP2R5C, PSEN1, RBM23, SCFD1, STYX, TRAPPC6B, ZFYVE26
Column: Table_1.xls-rhabd_mods-Module_30
Caption: multiple RMS gene expression datasets and 50 consensus gene expression modules were generated ( **Supplementary Table S1**)  The 50 consensus modules. xlsx  Click here for additional data file

Genes (14): CCNT1, CEP290, ETNK1, KDM5A, KRR1, LEMD3, NAA25, NEDD1, PWP1, RDH16, RSRC2, SBNO1, SUDS3, ZDHHC17
Column: Table_1.xls-rhabd_mods-Module_31
Caption: multiple RMS gene expression datasets and 50 consensus gene expression modules were generated ( **Supplementary Table S1**)  The 50 consensus modules. xlsx  Click here for additional data file

Genes (13): ABHD13, ACBD3, AKAP11, ARL8B, CERT1, CUL5, FBXL3, FBXO28, MAPK14, MTMR6, PRRC1, RNF6, SLC30A5
Column: Table_1.xls-rhabd_mods-Module_32
Caption: multiple RMS gene expression datasets and 50 consensus gene expression modules were generated ( **Supplementary Table S1**)  The 50 consensus modules. xlsx  Click here for additional data file

Genes (13): ALDOA, ALKBH7, ATP5MC3, EIF3I, MDH2, MRPL37, OXA1L, PPP2R1A, PRMT1, SLC25A3, STOML2, TUFM, UQCRC1
Column: Table_1.xls-rhabd_mods-Module_33
Caption: multiple RMS gene expression datasets and 50 consensus gene expression modules were generated ( **Supplementary Table S1**)  The 50 consensus modules. xlsx  Click here for additional data file

Genes (13): ACTL6B, AP3B2, CELF3, CHGA, CHRNB2, ELAVL3, ERLIN2, MFAP2, NOTCH2, NSMAF, SMAD3, SRRM4, UXS1
Column: Table_1.xls-rhabd_mods-Module_34
Caption: multiple RMS gene expression datasets and 50 consensus gene expression modules were generated ( **Supplementary Table S1**)  The 50 consensus modules. xlsx  Click here for additional data file

Genes (13): ANKRD17, ATRX, BPTF, DCAF5, DICER1, EIF4G3, METTL14, NUFIP2, RABGAP1, RBM41, STX17, THOC2, ZNF451
Column: Table_1.xls-rhabd_mods-Module_35
Caption: multiple RMS gene expression datasets and 50 consensus gene expression modules were generated ( **Supplementary Table S1**)  The 50 consensus modules. xlsx  Click here for additional data file

Genes (13): AASDH, ARID4A, BBS7, CLK1, EXOC1, FAM149B1, FGFR1OP2, GGNBP2, LCORL, MED23, METTL14, SLC35A1, WASHC4
Column: Table_1.xls-rhabd_mods-Module_36
Caption: multiple RMS gene expression datasets and 50 consensus gene expression modules were generated ( **Supplementary Table S1**)  The 50 consensus modules. xlsx  Click here for additional data file

Genes (13): ABI1, ACADM, AHCYL1, ANKRD13C, ESCO1, FAM76A, HIPK1, LRIG2, MIER1, RSBN1, SLC35A3, SMAD2, STXBP3
Column: Table_1.xls-rhabd_mods-Module_37
Caption: multiple RMS gene expression datasets and 50 consensus gene expression modules were generated ( **Supplementary Table S1**)  The 50 consensus modules. xlsx  Click here for additional data file

Genes (13): ATP5PO, COX6B1, EIF3G, EIF3K, NDUFA11, NDUFA7, NDUFB7, PRMT1, PSMD8, RPL18, TMEM147, UBA52, UQCR11
Column: Table_1.xls-rhabd_mods-Module_38
Caption: multiple RMS gene expression datasets and 50 consensus gene expression modules were generated ( **Supplementary Table S1**)  The 50 consensus modules. xlsx  Click here for additional data file

Genes (12): C12orf57, COPZ1, MRPL51, MRPS35, NDUFA9, PCBP2, PFDN5, PHB2, PPP1CC, SARNP, SLC25A3, STRAP
Column: Table_1.xls-rhabd_mods-Module_39
Caption: multiple RMS gene expression datasets and 50 consensus gene expression modules were generated ( **Supplementary Table S1**)  The 50 consensus modules. xlsx  Click here for additional data file

Genes (11): AP2S1, ATOX1, CHMP2A, EIF3I, LMAN2, PSMB6, PSMD8, SNF8, SSR4, SUPT4H1, TMEM147
Column: Table_1.xls-rhabd_mods-Module_40
Caption: multiple RMS gene expression datasets and 50 consensus gene expression modules were generated ( **Supplementary Table S1**)  The 50 consensus modules. xlsx  Click here for additional data file

Genes (12): AXL, BICC1, COL5A2, ELK3, KIRREL1, LRP1, MMP2, MRC2, RIN2, RRBP1, SERPINH1, TNFRSF1A
Column: Table_1.xls-rhabd_mods-Module_41
Caption: multiple RMS gene expression datasets and 50 consensus gene expression modules were generated ( **Supplementary Table S1**)  The 50 consensus modules. xlsx  Click here for additional data file

Genes (12): ABI1, AKAP11, CCDC6, ELF1, KIFBP, MAPK14, RAB18, SAMD8, SEC23IP, SLK, UEVLD, WDR37
Column: Table_1.xls-rhabd_mods-Module_42
Caption: multiple RMS gene expression datasets and 50 consensus gene expression modules were generated ( **Supplementary Table S1**)  The 50 consensus modules. xlsx  Click here for additional data file

Genes (11): ACTR5, CDK5RAP1, CPNE1, CTNNBL1, DDX27, DHX35, DIDO1, IDH3B, PHF20, RAE1, TTI1
Column: Table_1.xls-rhabd_mods-Module_43
Caption: multiple RMS gene expression datasets and 50 consensus gene expression modules were generated ( **Supplementary Table S1**)  The 50 consensus modules. xlsx  Click here for additional data file

Genes (11): ADCY4, AKNA, CLCN5, EML3, FHOD1, MAP3K11, PLCB2, SIPA1, TCIRG1, TNFRSF14, TNFRSF1B
Column: Table_1.xls-rhabd_mods-Module_44
Caption: multiple RMS gene expression datasets and 50 consensus gene expression modules were generated ( **Supplementary Table S1**)  The 50 consensus modules. xlsx  Click here for additional data file

Genes (11): DCTPP1, DPM2, EFTUD2, FXN, POLR2C, POLR3K, SENP3, SF3B3, TUFM, UBE2I, VCP
Column: Table_1.xls-rhabd_mods-Module_45
Caption: multiple RMS gene expression datasets and 50 consensus gene expression modules were generated ( **Supplementary Table S1**)  The 50 consensus modules. xlsx  Click here for additional data file

Genes (11): ACTC1, C1orf105, ENO3, HSPB2, LRP8, MYL4, MYOG, PSEN2, TNNT2, TSPAN33, TTN
Column: Table_1.xls-rhabd_mods-Module_46
Caption: multiple RMS gene expression datasets and 50 consensus gene expression modules were generated ( **Supplementary Table S1**)  The 50 consensus modules. xlsx  Click here for additional data file

Genes (10): ADAMTS7, AKTIP, CIMIP5, COQ9, EPM2A, HSPA12B, PITRM1, RWDD4, SESN1, UQCRC2
Column: Table_1.xls-rhabd_mods-Module_47
Caption: multiple RMS gene expression datasets and 50 consensus gene expression modules were generated ( **Supplementary Table S1**)  The 50 consensus modules. xlsx  Click here for additional data file

Genes (10): AP4B1, C2orf42, HACL1, HARS2, MTMR12, RBM22, TENT2, TOR1AIP2, ZBTB40, ZNF621
Column: Table_1.xls-rhabd_mods-Module_48
Caption: multiple RMS gene expression datasets and 50 consensus gene expression modules were generated ( **Supplementary Table S1**)  The 50 consensus modules. xlsx  Click here for additional data file

Genes (10): CNOT10, DCP1A, IP6K2, KCTD6, NEK4, PBRM1, QRICH1, SETD2, TOPBP1, WDR82
Column: Table_1.xls-rhabd_mods-Module_49
Caption: multiple RMS gene expression datasets and 50 consensus gene expression modules were generated ( **Supplementary Table S1**)  The 50 consensus modules. xlsx  Click here for additional data file

Genes (9): EDEM3, FIBCD1, HERPUD2, NAPEPLD, OLIG2, OPN3, PRKACB, VPS41, WASL
Column: Table_1.xls-rhabd_mods-Module_50
Caption: multiple RMS gene expression datasets and 50 consensus gene expression modules were generated ( **Supplementary Table S1**)  The 50 consensus modules. xlsx  Click here for additional data file

Genes (28): ADAM9, ANKRD46, BRSK2, CCKBR, CHRNA6, COPB1, CSRNP3, DECR1, DLC1, DLGAP2, EGFR, EXT1, FZD7, KDELR2, MRPS28, NELL1, NRXN2, OAF, PLAG1, POGLUT3, RAD21, RB1CC1, SQLE, TRPS1, UXS1, YTHDF3, YWHAZ, ZNF706
Column: Table_6.xlsx-Sheet1-Gene_Name
Caption: 59 (47.5%) genes were also concentrated on the previously identified chr 8 cytobands ( **Supplementary Table S6**)  Chromosome location of St. Jude Module 2 genes with changes in both CNV level and mRNA level. xlsx  Click here for additional data file

Paper: PMC9924292 (part 2 of 2)
